Paper: PMC8184994
Gene lists read by software from the paper's tables and supplementary files (Rummagene). Names were converted to human gene symbols, whatever the organism studied; row order is not kept.

Column: 41598_2021_Article_91526.nxml--Target; 41598_2021_Article_91526.nxml--Ensembl_ID_human_gene
Caption: interacting with viral proteins. Using this method, 10 human enzymes were identified (see Table **2**)  List of putative targets against SARS-CoV-2 replicationENSG00000120697ENSG00000159063ENSG00000253710ENSG00000100243ENSG00000156599ENSG00000140284ENSG00000123983ENSG00000018510ENSG00000064763ENSG00000090971
Genes (10): ACSL3 AGPS ALG11 ALG5 ALG8 CYB5R3 FAR2 NAT14 SLC27A2 ZDHHC5
